Gene lists read by software from the paper's tables and supplementary files (Rummagene). Names were converted to human gene symbols, whatever the organism studied; row order is not kept.

Genes (470): ABL1, ACTA1, ACTB, ACTG1, ACVR1, AGO2, AKT1, ALYREF, APP, AR, ATF7IP, ATN1, ATXN1, BAG6, BCAR1, BCL2, BCL2L1, BCR, BMPR1B, BRCA1, BTK, C1QA, CALCOCO2, CALM1, CALM3, CAMK2A, CASP3, CASP7, CASP8, CAV1, CBL, CCDC85B, CCND1, CCNH, CD2BP2, CDC40, CDC42, CDK2, CDK4, CDK5, CDK7, CDKN1A, CDKN1B, CEBPB, CEP126, CHD3, CHUK, CLP1, CLTC, COIL, COPS6, CPSF1, CPSF2, CPSF3, CREB1, CREBBP, CRK, CRMP1, CSNK2A1, CSNK2A2, CSNK2B, CSTF1, CSTF2, CTNNB1, DAZAP2, DDX23, DHX38, DHX9, DLG1, DLG4, DNAJC8, DNM1, DVL2, DYNLL1, E2F1, EEF1A1, EEF1G, EFTUD2, EGFR, EIF1AX, EIF2S1, EIF2S2, EIF2S3, EIF3A, EIF3C, EIF3E, EIF3F, EIF3G, EIF3H, EIF3J, EIF3K, EIF4A1, EIF4A2, EIF4B, EIF4E, EIF4G1, EIF4H, EIF5, EIF5B, EP300, ERBB2, ERBB3, ERCC2, ERCC3, ESR1, ESR2, ETF1, EWSR1, FAU, FEZ1, FGFR3, FLNA, FN1, FOS, FUS, FXR2, FYN, GFI1B, GIT1, GNAI2, GNAQ, GNB2, GRB2, GSK3B, GSPT2, GTF2B, GTF2F1, GTF2F2, GTF2H1, GTF2H2, GTF2H3, GTF2H4, HAP1, HCK, HDAC1, HDAC2, HDAC3, HGS, HMGA1, HMGB1, HNRNPA0, HNRNPA1, HNRNPA2B1, HNRNPA3, HNRNPC, HNRNPD, HNRNPF, HNRNPH1, HNRNPH2, HNRNPK, HNRNPL, HNRNPM, HNRNPR, HNRNPU, HRAS, HSP90AA1, HSPA1A, HSPA5, HSPA8, HTT, IGF1R, IKBKB, IKBKG, INSR, IRS1, ITGB1, JAK1, JAK2, JUN, KAT2B, KAT5, KIT, KPNB1, KRT15, LCK, LNX1, LRIF1, LRP1, LSM2, LYN, MAGEA11, MAGOH, MAP3K1, MAP3K14, MAP3K3, MAP3K7, MAPK1, MAPK14, MAPK3, MAPK8, MAPT, MDFI, MDM2, MNAT1, MYC, NCBP1, NCBP2, NCK1, NCOA1, NCOR1, NCOR2, NFKB1, NFKB2, NFKBIA, NFX1, NOTCH1, NR3C1, NUDT21, PABPC1, PABPN1, PAK1, PAPOLA, PCBP1, PCBP2, PCF11, PCNA, PDGFRB, PHF5A, PIK3R1, PIN1, PLCG1, PLK1, PLSCR1, PML, POLR2A, POLR2B, POLR2C, POLR2D, POLR2E, POLR2F, POLR2G, POLR2H, POLR2I, POLR2J, POLR2K, POLR2L, PPP1CA, PPP2CA, PRKACA, PRKCA, PRKCB, PRKCD, PRKCZ, PRKDC, PRPF4, PRPF40A, PRPF6, PSEN1, PTBP1, PTK2, PTK2B, PTN, PTPN11, PTPN6, PXN, RAC1, RAC2, RAC3, RACK1, RAF1, RAN, RARA, RASA1, RB1, RBM5, RBM8A, RBMX, RBPMS, RELA, RELB, RHOA, RHOB, RHOBTB1, RHOBTB2, RHOC, RHOD, RHOF, RHOG, RHOH, RHOJ, RHOQ, RHOT1, RHOT2, RHOU, RHOV, RIF1, RIPK3, RNF11, RNPS1, RPA1, RPA2, RPA3, RPL10, RPL10A, RPL11, RPL12, RPL13, RPL13A, RPL14, RPL15, RPL17, RPL18, RPL18A, RPL19, RPL21, RPL22, RPL23, RPL23A, RPL24, RPL26, RPL26L1, RPL27, RPL27A, RPL28, RPL29, RPL3, RPL30, RPL31, RPL32, RPL34, RPL35, RPL35A, RPL36, RPL36A, RPL37, RPL37A, RPL38, RPL39, RPL3L, RPL4, RPL41, RPL5, RPL6, RPL7, RPL7A, RPL8, RPL9, RPLP0, RPLP1, RPLP2, RPS10, RPS11, RPS12, RPS13, RPS14, RPS15, RPS15A, RPS16, RPS17, RPS18, RPS19, RPS2, RPS20, RPS21, RPS23, RPS24, RPS25, RPS26, RPS27, RPS27A, RPS28, RPS29, RPS3, RPS3A, RPS4X, RPS4Y1, RPS5, RPS6, RPS7, RPS8, RPS9, RPSA, RXRA, SAT1, SETDB1, SF3A1, SF3A2, SF3A3, SF3B1, SF3B2, SF3B3, SF3B4, SF3B5, SF3B6, SFN, SHC1, SIN3A, SKIL, SMAD1, SMAD2, SMAD3, SMAD4, SMAD9, SMC1A, SMN1, SMURF1, SMURF2, SNRNP200, SNRNP70, SNRPA, SNRPA1, SNRPB, SNRPB2, SNRPD1, SNRPD2, SNRPD3, SNRPE, SNRPF, SNRPG, SNU13, SOS1, SP1, SRC, SREK1, SRF, SRSF1, SRSF11, SRSF2, SRSF3, SRSF4, SRSF5, SRSF6, SRSF7, SRSF9, STAT1, STAT3, STAT5A, STX1A, SUMO1, SUMO4, SYK, TAB2, TAF1, TAF9, TBK1, TBP, TGFBR1, TLE1, TNFRSF1A, TNFRSF1B, TP53, TRADD, TRAF1, TRAF2, TRAF6, TRIP13, TUBB, TXNL4A, U2AF1, U2AF2, UBA52, UBB, UBE2I, UBQLN4, UNC119, VAV1, VCL, VIM, XPO1, XRCC6, YBX1, YWHAB, YWHAE, YWHAG, YWHAH, YWHAQ, YWHAZ, ZAP70, ZBTB16, ZNF512B
Column: npp2015155x6.xls-Sheet1-Unnamed_0
Caption: Click here for additional data file

Paper: PMC4864634
